Paper: PMC6893361
Source: Rummagene, which extracts columns of genes from supplementary tables. Genes are given as human symbols even where the study used another organism, and not in the table's order.

Column: EMBR-20-e48375-s003.xlsx-All_proteins-Dataset_EV1_Protein_identification_from_anti-acetyl-lysine_IPs_All_proteins
Caption: mass spectrometry (MS/MS). This identified 1,544 α‐acK affinity‐purified proteins enriched in response to MS‐275 (**Dataset EV1**)  Dataset EV1  Click here for additional data file
Genes (1536): A2M, AACS, AAK1, AAMP, AARS1, AARS2, AASS, ABCA13, ABCB1, ABCE1, ABCF2, ABHD14B, ABR, ABRAXAS2, ACAA1, ACAA2, ACACA, ACAD9, ACADM, ACADSB, ACADVL, ACAT1, ACAT2, ACIN1, ACLY, ACO1, ACO2, ACOT2, ACOT7, ACOT8, ACOT9, ACP1, ACSF3, ACSL3, ACSL4, ACTB, ACTBL2, ACTC1, ACTL6A, ACTN1, ACTN4, ACTR1A, ACTR1B, ACTR2, ACTR3, ADAR, ADD1, ADH5, ADRM1, ADSL, ADSS2, AFG3L2, AGFG1, AGPS, AHCTF1, AHCY, AHNAK, AHNAK2, AHSA1, AIFM1, AIMP1, AIMP2, AIP, AKAP12, AKAP8L, ALDH18A1, ALDH1B1, ALDH2, ALDH3A2, ALYREF, ANKFY1, ANP32E, ANXA2, ANXA7, AP1B1, AP1G1, AP1M1, AP1S1, AP2A1, AP2A2, AP2B1, AP2M1, AP2S1, AP3B1, AP3D1, AP3S1, APC, APMAP, APP, APPL1, ARCN1, ARF3, ARF4, ARF6, ARFGAP1, ARFGEF1, ARFGEF2, ARHGAP1, ARHGAP21, ARHGEF1, ARHGEF12, ARHGEF2, ARID1A, ARL1, ARPC1A, ARPC2, ARPC3, ARPC4, ASNS, ASPH, ASS1, ATAD1, ATAD3A, ATF1, ATG16L1, ATG3, ATG5, ATG7, ATL2, ATP1A1, ATP1B1, ATP2A2, ATP2B1, ATP5F1A, ATP5F1B, ATP5F1C, ATP5F1D, ATP5F1E, ATP5MF, ATP5MG, ATP5PB, ATP5PD, ATP5PO, ATP6V1A, ATP6V1B2, ATP6V1H, ATRX, ATXN10, ATXN2, ATXN2L, AUP1, BABAM1, BABAM2, BAG2, BAG6, BCCIP, BCKDHA, BCKDHB, BCL9L, BCLAF1, BIRC2, BOLA2B, BOP1, BPTF, BRD2, BRIX1, BSG, BUB3, BZW1, C17orf75, C1QBP, C1orf174, CAD, CALM1, CALU, CAMK2D, CAMK2G, CAMSAP2, CAND1, CANX, CAP1, CAPN2, CAPRIN1, CAPZB, CARS1, CAVIN1, CAVIN3, CBFB, CBR1, CBS, CBX3, CBX5, CCAR1, CCAR2, CCDC47, CCN4, CCT2, CCT3, CCT4, CCT5, CCT6A, CCT7, CCT8, CD63, CDC42BPB, CDC73, CDK1, CDK11B, CDK9, CDKN2AIP, CEBPZ, CELF1, CEP135, CEP170, CERS2, CFL1, CFL2, CGN, CHAMP1, CHCHD3, CHD1L, CHD4, CHERP, CHP1, CHTOP, CIRBP, CKAP4, CKAP5, CKB, CLASP2, CLIC1, CLIC4, CLINT1, CLPTM1, CLPX, CLTA, CLTC, CLUH, CMPK1, CNBP, CNN2, CNOT1, CNOT10, CNOT12, CNOT2, CNP, COA7, COG2, COG3, COMT, COPA, COPB1, COPB2, COPE, COPG1, COPS2, COPS3, COPS4, COPS5, COPS6, COPS7A, COPZ1, CORO1B, CORO1C, COX11, COX4I1, COX7A2, COXFA4, CPD, CPNE1, CPOX, CPSF1, CPSF2, CPSF3, CPSF6, CPSF7, CPT1A, CREBBP, CSDE1, CSE1L, CSNK2A1, CSNK2A2, CSPG4, CSRP1, CSTF3, CTBP1, CTDP1, CTNNA1, CTNNB1, CTNND1, CTPS1, CTR9, CTSB, CTTN, CUL1, CUL2, CUL3, CUL4A, CUL4B, CUX1, CWF19L1, CYC1, CYFIP1, CYP4F22, DAP3, DARS1, DARS2, DBN1, DBT, DCK, DCTN1, DCTN4, DDB1, DDOST, DDX1, DDX17, DDX18, DDX19A, DDX21, DDX24, DDX39A, DDX39B, DDX3X, DDX46, DDX5, DDX6, DEK, DFFA, DHCR24, DHCR7, DHX15, DHX36, DHX9, DIAPH1, DICER1, DIS3, DKC1, DLAT, DLD, DLST, DNAJA1, DNAJA2, DNAJA3, DNAJB1, DNAJB11, DNAJC10, DNAJC21, DNAJC7, DNAJC9, DNM1L, DNM2, DNMBP, DNPEP, DOCK7, DOP1B, DPF2, DPP9, DPYSL2, DPYSL3, DRG1, DSG2, DSTN, DTYMK, DVL2, DYNC1H1, DYNC1I2, DYNC1LI1, DYNC1LI2, DYNLL1, DYNLRB1, DYNLT1, EARS2, ECHDC1, ECHS1, ECPAS, EDC3, EDC4, EEA1, EEF1A1, EEF1A2, EEF1B2, EEF1D, EEF1E1, EEF1G, EEF2, EFTUD2, EGFLAM, EGFR, EHD1, EHD4, EIF2A, EIF2B2, EIF2B3, EIF2B4, EIF2B5, EIF2D, EIF2S1, EIF2S2, EIF2S3, EIF3A, EIF3B, EIF3C, EIF3D, EIF3E, EIF3F, EIF3G, EIF3H, EIF3I, EIF3J, EIF3K, EIF3L, EIF3M, EIF4A1, EIF4A3, EIF4B, EIF4E2, EIF4G1, EIF4G2, EIF4G3, EIF5A, EIF5B, EIF6, EIPR1, ELAC2, ELAVL1, ELMO2, ELOB, ELOC, EMC3, EMD, ENO1, EP300, EPB41L2, EPHA2, EPHB2, EPRS1, ERAP1, ERCC4, ERGIC3, ERH, ESYT1, ESYT2, ETFA, ETFB, EWSR1, EXOC4, EXOC5, EXOSC2, EXOSC3, EXOSC4, EXOSC8, F2, FAF2, FAHD2B, FAM120A, FARSA, FARSB, FASN, FASTKD4, FBL, FECH, FERMT2, FH, FHIP2A, FHL1, FHL2, FHL3, FIP1L1, FIS1, FKBP10, FKBP15, FKBP4, FKBP5, FKBP8, FLII, FLNA, FLNB, FLNC, FN1, FOXK1, FOXP1, FRMD6, FSCN1, FUS, FXR1, FXR2, FYCO1, G3BP1, G3BP2, G6PD, GALK1, GALK2, GANAB, GAPDH, GAPVD1, GART, GATAD2B, GATD3, GBE1, GCLM, GCN1, GDF15, GEMIN5, GET3, GFM2, GFPT1, GFPT2, GIGYF2, GLG1, GLS, GLUD1, GMDS, GMPPB, GMPS, GNA13, GNAI3, GNAQ, GNAS, GNB1, GNB2, GNE, GNG12, GOLGA2, GOLIM4, GOT2, GPHN, GPI, GPS1, GRAMD1B, GRPEL1, GRWD1, GSPT1, GTF2I, GTF3C4, GTF3C5, GUF1, H1-0, H1-3, H1-5, H2AZ1, H2BC11, H2BC12, H4C1, HACD3, HACL2, HADH, HADHA, HADHB, HAT1, HCFC1, HDAC1, HDAC2, HDAC6, HDAC7, HDHD5, HDLBP, HEATR1, HEATR6, HECTD1, HGH1, HGS, HINT1, HIP1R, HK1, HK2, HLA-A, HM13, HMGA1, HMGA2, HMGB1, HMGB3, HNRNPA0, HNRNPA1, HNRNPA2B1, HNRNPA3, HNRNPAB, HNRNPC, HNRNPD, HNRNPDL, HNRNPF, HNRNPH1, HNRNPH2, HNRNPH3, HNRNPK, HNRNPL, HNRNPLL, HNRNPM, HNRNPR, HNRNPU, HNRNPUL1, HNRNPUL2, HP1BP3, HPRT1, HSD17B10, HSD17B11, HSD17B12, HSD17B4, HSD17B8, HSDL2, HSP90AA1, HSP90AB1, HSP90B1, HSPA4, HSPA5, HSPA8, HSPA9, HSPD1, HSPH1, HUWE1, HYOU1, IARS1, IDH1, IDH2, IDH3A, IDH3B, IDH3G, IDI1, IFI16, IFIT3, IFT27, IGF2BP1, IGF2BP2, IGF2BP3, IGF2R, ILF2, ILF3, ILK, IMMT, IMPDH1, IMPDH2, INF2, INTS1, IPO11, IPO4, IPO5, IPO7, IPO9, IQGAP1, IRF2BPL, ITGB5, ITPA, ITPR3, JUP, KARS1, KAT7, KDM3B, KGD4, KHDRBS1, KHSRP, KIF1A, KIF2C, KIF4A, KIF5B, KLC1, KMT2A, KMT2D, KPNA2, KPNA3, KPNB1, KRT1, KRT18, KRT8, KRT80, KTN1, L2HGDH, L3HYPDH, LAMA5, LAMP2, LANCL1, LAP3, LARP4B, LARS1, LARS2, LASP1, LDAH, LDHA, LDHB, LGALS1, LGALS3, LIMA1, LIMS1, LIN7C, LLGL1, LMAN1, LMAN2, LMCD1, LMNA, LMNB1, LMNB2, LMO7, LNPEP, LONP1, LONRF3, LPCAT1, LPP, LRBA, LRPPRC, LRRC40, LRRC47, LRRFIP1, LRWD1, LSM12, LSM14A, LSS, LTA4H, LUC7L3, LYAR, MACF1, MACROH2A1, MAD1L1, MAD2L1, MAGED2, MAIP1, MAK16, MAN2A1, MAP1B, MAP1S, MAP2K2, MAP2K3, MAPK1, MAT2A, MATR3, MAX, MBNL1, MCCC2, MCM2, MCM3, MCM4, MCM5, MCM6, MCM7, MDH2, MDN1, MECP2, MED1, MED23, MEN1, MEPCE, METTL14, MGA, MGST1, MIA3, MINK1, MKI67, MLH1, MMS19, MOB1B, MOGS, MPHOSPH8, MRC2, MRPL14, MRPL18, MRPL19, MRPL30, MRPL37, MRPL9, MRPS18B, MRPS30, MRPS35, MRPS5, MRPS9, MSH2, MSH6, MSI2, MT-CO2, MTA1, MTA2, MTHFD1, MTHFD1L, MTHFD2, MTPAP, MTREX, MUC16, MX2, MYBBP1A, MYH10, MYH9, MYL12B, MYL6, MYO1B, MYO1C, MYO1E, MYOF, NAA10, NAA15, NAA25, NAA30, NACA, NAE1, NAMPT, NAP1L1, NAP1L4, NASP, NAT10, NBN, NCAPD2, NCAPG, NCAPH, NCBP1, NCKAP1, NCLN, NCOA5, NCOR1, NCOR2, NDUFA10, NDUFA12, NDUFA13, NDUFA5, NDUFA6, NDUFA7, NDUFAF4, NDUFB10, NDUFS1, NDUFS2, NDUFS3, NDUFS5, NDUFS7, NDUFV1, NEDD4, NEK9, NELFB, NEU1, NFS1, NFXL1, NIBAN2, NIFK, NIPSNAP1, NIPSNAP2, NIT2, NMD3, NME1, NNMT, NOC2L, NOL11, NOL6, NOLC1, NOMO1, NONO, NOP10, NOP2, NOP56, NOP58, NPEPPS, NPLOC4, NPM1, NPM3, NRBP1, NSDHL, NSF, NSMCE3, NSUN2, NT5DC1, NT5E, NTPCR, NUBP2, NUBPL, NUCLEOLIN, NUDC, NUDCD1, NUDT21, NUFIP2, NUMA1, NUP107, NUP133, NUP153, NUP155, NUP160, NUP188, NUP205, NUP210, NUP214, NUP54, NUP62, NUP85, NUP88, NUP93, NUP98, OGDH, OGFR, OGT, OPA1, OSBPL10, OSBPL11, OSGEP, OTUB1, OXCT1, OXSR1, P3H1, P4HA1, P4HB, PA2G4, PABPC1, PABPC4, PAFAH1B1, PAICS, PAK1, PALM2AKAP2, PANK4, PAPSS1, PAPSS2, PARK7, PARP1, PARP2, PARVA, PC, PCBP1, PCBP2, PCDH7, PCK2, PCM1, PCMT1, PCNA, PCNT, PCYT2, PDCD6IP, PDHA1, PDHB, PDHX, PDIA3, PDIA6, PDLIM5, PDLIM7, PDS5A, PELO, PELP1, PES1, PFDN2, PFKL, PFKM, PFKP, PFN1, PFN2, PGAM5, PGD, PGK1, PGM1, PGM2, PGM3, PHB1, PHB2, PHF5A, PHF6, PHGDH, PITRM1, PKM, PKN2, PLAA, PLEC, PLEKHA5, PLOD2, PML, PMS2, PNN, POGZ, POLDIP2, POLDIP3, POLR1A, POLR1B, POLR1C, POLR2A, POLR2B, POLR2E, POLR2H, PON1, PON2, PPA1, PPAT, PPFIA1, PPIB, PPM1G, PPME1, PPP1CA, PPP1R12A, PPP1R9B, PPP2CA, PPP2R1A, PPP2R2A, PPP2R5D, PPP3CA, PPP3R1, PPP4R1, PPP4R3A, PPP6C, PPP6R3, PRDX3, PRDX6, PREP, PRKAA1, PRKACB, PRKAR1A, PRKCSH, PRKDC, PRMT1, PRMT3, PRMT5, PRPF19, PRPF40A, PRPF6, PRPF8, PRPS1, PRPSAP1, PRPSAP2, PSAT1, PSIP1, PSMA5, PSMC1, PSMC2, PSMC3, PSMC4, PSMC5, PSMC6, PSMD1, PSMD10, PSMD11, PSMD12, PSMD13, PSMD14, PSMD2, PSMD3, PSMD4, PSMD5, PSMD6, PSMD8, PSMD9, PSME2, PTBP1, PTER, PTGES2, PTGES3, PTK2, PTP4A1, PTPN1, PTPN12, PTPN23, PTPRF, PUM1, PURB, PWP2, PXN, PYCR1, PYCR2, PYGB, PYGL, QTRT2, RAB11B, RAB3GAP2, RAB5C, RABGAP1, RAC2, RACK1, RAD21, RAE1, RAI14, RALY, RAN, RANBP1, RANBP2, RANGAP1, RAP1B, RAP1GDS1, RARS1, RB1CC1, RBBP4, RBBP5, RBBP7, RBM14, RBM15, RBM22, RBM25, RBM39, RBM4, RBMX, RCC2, RCN1, RCN3, RDH11, RECQL, RELCH, RFC1, RFC2, RFC3, RFC4, RFC5, RHEB, RIOK3, RMDN3, RNF113A, RNF213, RNF214, RNH1, RNPEP, RNPS1, RO60, RPA1, RPA2, RPAP3, RPF2, RPL10, RPL10A, RPL11, RPL12, RPL13, RPL13A, RPL14, RPL15, RPL17, RPL18, RPL18A, RPL19, RPL21, RPL22, RPL23, RPL23A, RPL24, RPL26, RPL27, RPL27A, RPL28, RPL3, RPL30, RPL31, RPL32, RPL34, RPL35, RPL35A, RPL36, RPL37A, RPL38, RPL4, RPL5, RPL6, RPL7, RPL7A, RPL7L1, RPL8, RPL9, RPLP0, RPLP1, RPLP2, RPN1, RPN2, RPS10, RPS11, RPS12, RPS13, RPS14, RPS15, RPS15A, RPS16, RPS17, RPS18, RPS19, RPS2, RPS20, RPS21, RPS23, RPS24, RPS25, RPS26, RPS27L, RPS28, RPS29, RPS3, RPS3A, RPS4X, RPS5, RPS6, RPS6KA1, RPS7, RPS8, RPS9, RPSA, RRBP1, RRS1, RSF1, RSL1D1, RTCA, RTCB, RTRAF, RUFY1, RUNX3, RUVBL1, RUVBL2, S100A11, SAAL1, SAE1, SAFB, SAMHD1, SAP18, SAR1A, SCFD1, SCLY, SCRIB, SCRN1, SDCBP, SDF2, SDF2L1, SDF4, SDHA, SDHB, SDSL, SEC13, SEC16A, SEC22B, SEC23A, SEC23IP, SEC24A, SEC24B, SEC24C, SEC31A, SEC61A1, SEC61B, SEC63, SEH1L, SEL1L, SEPTIN11, SEPTIN7, SEPTIN9, SERBP1, SERPINH1, SET, SF1, SF3A1, SF3A2, SF3A3, SF3B1, SF3B2, SF3B3, SF3B6, SFPQ, SFSWAP, SFXN1, SGPP1, SH3BP1, SH3GL1, SHMT1, SHMT2, SIN3A, SKIC3, SLC16A1, SLC1A4, SLC1A5, SLC25A1, SLC25A10, SLC25A11, SLC25A13, SLC25A24, SLC25A3, SLC25A5, SLC25A6, SLC2A1, SLC2A3, SLC30A7, SLC38A2, SLC39A7, SLC3A2, SLC6A6, SLC7A1, SLC7A5, SLIRP, SLK, SMAD3, SMARCA4, SMARCA5, SMARCC2, SMARCD2, SMC1A, SMC2, SMC3, SMC4, SMG1, SMN2, SND1, SNRNP200, SNRNP40, SNRNP70, SNRPB, SNRPD1, SNRPD2, SNRPD3, SNRPE, SNTB1, SNU13, SNW1, SNX2, SNX27, SNX5, SNX9, SORD, SOWAHC, SP1, SPAG5, SPAG9, SPCS2, SPECC1, SPECC1L, SPTAN1, SPTBN1, SQOR, SQSTM1, SRCAP, SRGAP2, SRP14, SRP19, SRP54, SRP68, SRP72, SRP9, SRPK1, SRPRB, SRRM1, SRRM2, SRRT, SRSF1, SRSF2, SRSF3, SRSF6, SRSF7, SRSF9, SSBP1, SSR1, SSR4, SSRP1, STAG2, STAT1, STAT3, STAU2, STIP1, STK10, STK26, STK39, STOML2, STRAP, STRIP1, STRN3, STRN4, STT3A, STXBP1, SUB1, SUCLA2, SUCLG1, SUCLG2, SUPT16H, SURF4, SV2A, SYMPK, SYNCRIP, SYNE1, TAB2, TACC2, TAF15, TANC1, TARDBP, TARS1, TARS2, TBC1D4, TBC1D5, TBCD, TBL1XR1, TBL2, TBL3, TBXAS1, TCEA1, TCP1, TEAD1, TECR, TES, TEX10, TFAM, TFG, TFRC, TGM2, THOC1, THOC2, THOC3, THOC5, THOC6, THRAP3, THUMPD3, TIMM44, TIMM50, TJP1, TJP2, TKFC, TKT, TLN1, TMCO1, TMED2, TMEM106B, TMEM165, TMEM33, TMEM70, TMOD3, TMPO, TMX1, TMX3, TNPO1, TNPO3, TNRC6B, TNS3, TOMM22, TOMM70, TOP1, TOP2B, TOR1AIP1, TP53, TP53BP1, TPI1, TPM3, TPM4, TPP1, TPP2, TPR, TRA2B, TRAP1, TRIM21, TRIM25, TRIM28, TRIM33, TRIML1, TRIO, TRIP11, TRIP12, TRIP13, TRMT1L, TRNT1, TSC2, TSFM, TSLIG3B, TTLL12, TTLL8, TTN, TUBA1C, TUBA4A, TUBB, TUBB3, TUBB4A, TUBB6, TUBG1, TUBGCP5, TUFM, TXNDC5, U2AF1, U2AF2, UAP1L1, UBA2, UBA3, UBA6, UBAP2L, UBASH3B, UBE2Z, UBE4A, UBE4B, UBR4, UBR5, UCHL1, UCHL5, UFD1, UFL1, UGDH, UGGT1, UMPS, UNC45A, UNK, UPF1, UPP1, UQCR10, UQCRC1, UQCRC2, UQCRFS1, UQCRQ, USO1, USP10, USP14, USP39, USP5, USP7, USP9X, UTRN, VAC14, VAPA, VARS1, VBP1, VCP, VDAC1, VDAC2, VEZF1, VIM, VPS18, VPS26A, VPS29, VPS35, VTA1, WARS1, WASHC2A, WASHC4, WDCP, WDHD1, WDR1, WDR11, WDR12, WDR18, WDR3, WDR33, WDR36, WDR5, WDR77, WDR82, WIZ, WNK1, WRNIP1, WTAP, XAB2, XPO1, XPO5, XPO7, XPOT, XRCC5, XRCC6, XRN2, YARS1, YBX1, YTHDF1, YWHAB, YWHAE, YWHAG, YWHAH, YWHAQ, YWHAZ, YY1, ZC3H11A, ZC3H14, ZC3H15, ZC3H18, ZC3H4, ZC3HAV1, ZC3HAV1L, ZC3HC1, ZFR, ZMYND8, ZNF326, ZNF598, ZNF622, ZSWIM8, ZYX, ZZEF1
